Gene lists read by software from the paper's tables and supplementary files (Rummagene). Names were converted to human gene symbols, whatever the organism studied; row order is not kept.

Genes (10): TLR10, TLR8, TLR7, TLR9, TLR2, TLR5, TLR1, TLR4, TLR6, TLR3
Column: v1.xml-Table_2-TLR

Paper: PMC3686650
